Paper: PMC10581690 (part 1 of 2)
Gene lists read by software from the paper's tables and supplementary files (Rummagene). Names were converted to human gene symbols, whatever the organism studied; row order is not kept.

Column: elife-89284-supp1.xlsx-KO-XY_vs_Control-XY-Unnamed_1
Caption: at least one of the four genotypes (adjusted p-value <0.05 and |log2FC| > 1; **Supplementary file 1**)  List of DEGs in DMRT1−/− gonads (XY and XX) compared to control gonads (XY and XX) (adjusted p-value <0.05 and |log2FC| > 1).List of deregulated genes (DEGs) between KO-XY vs Control-XY gonads (sheet 1), KO-XY vs KO-XY gonads (sheet 2), KO-XX vs Control-XX gonads (sheet 3), and Control-XY vs Control-XX gonads (sheet 4). The gene name of DEGs was based on their annotation or human homology (Craig et al., 2012)
Genes (2067): GDI1 RAPGEF5 NEB SPO11 FLNB RHBDF2 SPATS1 ATP2B3 CD80 THEMIS PNPLA1 ZFHX2 PXYLP1 PPP1R36 IRX6 MVK MOXD1 GPR83 STK26 ETFBKMT MAB21L2 COL28A1 ETV4 TMEM52 RBM44 MYH7 NMUR2 AXIN2 CDS1 KIF5A KCNK2 POU2AF3 MTM1 SLC41A1 FAM163A SVIL F2 TMEM132E GLI1 ELOVL2 TRPC6 PINLYP CSMD2 BSND IL31RA ADTRP CBS PIGS INHBA SPRY2 CDH13 NPY ENTPD3 CRYL1 HAPLN1 PTPRZ1 ARHGAP36 BGN INHA KCNK4 RGS8 ESR1 SELENBP1 TRIML2 HHIP MCOLN3 DOK6 SLC7A9 LGALS3BP NYAP2 TPBGL CXXC4 CYTIP FASLG RASGRF2 VCAN NANOS3 AGFG2 SSC4D FGF9 SOST AARD MICAL1 CSMD1 TNMD ANXA13 HSPG2 TMEM35B FDX1 AQP3 CPN2 LMOD1 DNAH11 PTPRT DDAH1 RASL12 EFNA4 AGAP2 C18orf63 WNT10A TAFA1 PLA2G3 ITIH5 TDRD9 TTLL7 SORT1 DGKH GABBR2 CCDC181 KCNK3 NTRK1 HEYL MRPS16 NEURL1 SAXO4 DKK2 SIGLEC1 ME3 GRIP1 SHISA9 CYP19A1 TMPRSS4 NFASC SPX CCR2 IL1R1 CD82 ECM2 SPOCK2 CUBN PCSK2 KCNH6 KIF26B PLCE1 ZSCAN10 AMER2 TRIM29 FOSL1 MST1R POPDC1 EFHC2 UPP1 CALY CCDC170 RASAL1 CALHM2 RNASE1 TPPP TM6SF1 KLK7 ZDHHC14 SLC7A11 ADAD1 CCRL2 FGF19 F2RL1 FAM107A SLC23A2 ESRP2 DOCK3 KLK9 KY FBXL8 TENM2 TMEM144 SQLE ANKRD1 PHLDA3 ATP1A2 SYTL3 LRRC39 OLFML2A SLC1A2 PAG1 BANK1 TMEM154 PABPC5 STAT6 MLLT3 ATP6V1B1 GCNT3 IL10RB DGKB SYT16 IRF4 UNC45B PHF24 CYP11A1 FOXL2 CCL28 PAPSS1 PRRX1 SMPDL3B CACNA1C ISX PDILT COL5A1 KL MGAT4C MAGIX SLC16A5 KNDC1 FUT9 MEOX2 SGF29 UNC80 OOEP FAM163B MYO7B PNP CD1A LRRC51 CPE GRIN2A VGLL3 WHRN RMC1 TMEM108 GXYLT2 DDX4 TNN NAP1L5 STAB2 CCDC39 MCOLN2 DPPA2 WNT3 NFIA CTSD CCDC110 HSBP1L1 PITX2 G6PD VAMP2 ZNF804A VEGFC TRIM7 ARAP2 TSHZ2 CITED4 UCP3 PCOLCE HORMAD1 ID3 AK8 LDHA CCL25 LRRC8C LDLR MORC1 PRSS33 NAV3 DGKI SLC35F3 GASK1A PHYHIPL NRP1 GCNT2 TMEM225 SRSF1 RAMACL EFNB2 BIRC3 CLPS LANCL3 B3GNT6 GLCCI1 CCKAR GPRIN2 CD44 APOA2 XKR4 TNFRSF13C FAT4 ESRP1 ACSM5 NOTCH2 CHST11 TRERF1 FADS6 DRD1 ALPI SLC17A8 DDX25 PNLIP C7orf57 CFAP44 DCN LHX5 ARL6IP1 HOXA10 BARX1 PPY DMRT3 IGSF11 LRP8 IL15RA FAM131B TMOD4 EDNRA PDE8A MLC1 STARD13 ENPP3 ARHGEF37 NSG1 PLEKHG4 MAGI3 SYN1 RPS7 XKRX C1R PLA2R1 H6PD DEFB110 SCUBE2 PLPPR4 SH3BGRL2 FSHR SYT1 TNFAIP6 PROKR1 NTS CNTN5 MFRP CPEB4 TMC3 MYZAP PGC SEMA4B OCRL SLC25A4 SMAD7 HOXC9 S100A1 CCSAP ENPP2 FAT3 C1orf146 WNT4 NOTCH4 CASP10 SYN3 ABCA3 ACTN2 MKX ZIC3 UBAP1L SOX6 CLIP4 DES HCN4 DMRTA1 GALNT3 KHK CDH23 FBP1 LIX1 ASPG DCBLD1 SOX11 PRSS12 OLFM3 DLG2 ATP8A2 TENT5C RNASE11 SYNPO2L TOX HTR4 LOXL4 ITGBL1 LRRN4 ADGRD1 OLFML2B COL11A2 GNAT3 CCNA1 TTC9 APLN LDHAL6B TM7SF2 EDN3 WT1 DNAAF19 STAB1 DHCR24 OASL SLC5A1 DUSP4 SPATA3 MAMLD1 IGIP SKAP2 MORN2 SERTM1 CAMTA2 LRFN5 ALPK2 NAALADL2 RBKS HMGCS1 ERBB3 ASIC1 PPAT TMEM229B CALN1 PITPNM3 STC2 SLC6A11 PLPP3 TBC1D1 SDR16C5 SLC27A2 KIF19 STMN2 HVCN1 TTC39C STK17A ACSL6 VIT RHOV PLPPR5 PLEKHA7 ZDHHC23 GPRC5D STOX2 SLC35C1 DRC11L PTK2B WDR31 DERL3 CCN4 ASGR2 NSG2 BIN2 PPP2R2B GPRASP3 KIDINS220 ANXA11 NRG1 IL18R1 MYOF RNF128 FNIP2 ZNF641 RPSA CACNA1E SBSN WDR49 SMARCA1 CAMK2A FAXC SLITRK4 NSUN7 TFPI CCDC9B DENND2D HMGCLL1 ABI3BP NHSL1 LHFPL4 SHCBP1 CDH7 NEFL DNAH12 KRT35 STEAP2 OTOG EBF1 RAG2 EPAS1 MICAL2 ACE2 NDP HORMAD2 ROBO1 EFNA5 COL27A1 DTHD1 MMP11 ATP2A3 ATP6V0A4 ADGRV1 LY75 ASZ1 MAEL FOXS1 GRK3 IL13RA2 RUNX3 ITGA11 SLC2A13 SCUBE3 LUZP2 XPR1 ERP27 SLAIN1 EPB41L4A FAR2 KCNA2 ASTN1 WNT2 RXRG GLDN TMA16 LDB3 MYT1L FAM167A VSTM2A CA10 ADH4 NTRK2 NCCRP1 FAM110C EXOC6 CYP4F2 PDGFD CSDC2 AQP8 SLCO5A1 HAND2 NR1D1 DPYSL4 SLITRK6 SIX1 TNXB FAM187B CHRNA4 BCAT1 RASD1 CLCN3 CDH1 ANO3 TMEM263 LIFR AK4 TBXT PGLYRP2 IRX5 B3GNT5 KCP SNTB1 RELT HAS2 NAGA MSANTD1 TMPRSS2 FBXO27 MST1 PKHD1L1 KRABD1 PLXNB3 SEMA6D TDRD15 DLGAP3 DEFB119 DDIT4L GPR156 CFAP157 CYBB GRIN2D PPFIA4 CHST2 SHC4 ASPHD2 CLGN L1CAM SLC38A4 APELA TAF7L MBNL3 C20orf204 LARGE2 PLAC8 TSC22D4 SLC11A1 CHPF MCF2L2 ABCC3 SLC7A3 IRX2 MINAR1 FGF18 CNPY1 WNT16 ATP6V1C2 KCNE2 WFIKKN2 FAM161B EMB PCGF5 ZNF157 SLC30A2 CCDC3 SV2B PRMT2IP HNF4G PDLIM3 APCDD1 CHST4 SLC30A8 EPN3 SFTPC THBS2 SMIM5 DLX3 RNF24 LAX1 FAM124A CDH9 TGFA OS9 ART1 SGMS2 NANOG PACSIN1 SLC6A2 ELL2 PKIB CASR AIFM3 COL4A1 CTTNBP2 ISLR RGS9BP RASSF5 SPARC CD68 RHOH CDC42EP1 SOX15 COL12A1 ERFE MYBPH ASIC2 TNFSF11 SOX14 ADD2 NRAP EPHA4 PKDREJ TAFA3 SLC17A6 SLITRK3 REEP1 ADHFE1 TCIM GNA14 MYH4 ADAMTS2 ALDH5A1 COBLL1 CCDC92 TEX36 PLK2 CYP21A2 DNAJC12 ZBED2 ARHGAP26 PLXNA1 GUCY1A1 CPN1 LNP1 COL6A2 C14orf39 NUDT11 IQCH CPM HDAC11 ARSA AADAT MRC1 TSPAN8 TRIM55 WNT2B PCK1 TLE3 DAPP1 PCP4 BTD MTSS1 GREB1L PRSS8 SNAI1 FBN1 NCAM1 SALL3 LHCGR TMEM119 INSIG1 ADGRG3 NR6A1 CRISPLD1 KCNE1 KCNJ5 GALNT10 WIPF3 CLDN6 EPHA7 CAPN12 RAPSN SCN2A IGSF3 EMILIN1 ZFP37 TMEM92 RLN3 KCNJ6 ENKUR TSPEAR CHRM3 ZDHHC2 FADS2 DIRAS2 AKR7A3 AEBP1 GAB1 CMTM5 ADAMTSL4 OPTC SPEF2 CFAP251 LIPH GAS7 SUSD1 SLC19A3 CFAP263 PLEKHG4B ASB12 ADCY9 LIN28B AHCYL2 MAP3K1 SCMH1 LDHD RASGEF1B CHRM2 GUCY1B1 RHBDL2 THSD7A BPIFA1 TRIM16 KCNA1 SYT11 ACE EXPH5 TMTC1 MYO5B SLC28A2 IL36RN FMOD TMEM245 FOXR1 CCNB1IP1 CD6 FREM1 GPR75 NRXN1 HOXD3 TNK1 ZDHHC8 IBSP RPE TBX2 LEMD1 PGBD5 IGLON5 SYNPO2 ZFP92 SORCS1 ADORA1 RIMS4 SPOCK3 BOD1L1 SRGAP1 CLEC12B NYAP1 TERB1 SHBG HOXD10 ACKR4 ACSBG1 HTR7 PHYH TACC2 RIMKLA TECTA SYNE3 STIM1 TSSK3 TAC1 CFAP47 ARMH4 CLDN22 TDRKH FAM227A FLNC NBEA SCHIP1 MT-ND4L SERPINF2 CELF3 APOLD1 PLCB2 ALDH2 GCNT4 GRM1 ACOT12 BIRC7 GPX6 TTC38 CIMAP3 GLYAT PON3 RASGRP2 IGFBP5 LINGO1 POT1 GCH1 OR6Y1 PCED1B CKS2 SHOX2 SLC7A14 FKBP10 MGST1 HCN1 ENTPD8 ADRA2A B4GALNT2 KCNQ4 SPMIP5 HEXB RALGPS1 EDA2R UNC13B TFAP2C LSM3 ASIC4 BCHE TNFRSF19 PDGFRB CFAP91 SLC7A8 RBP4 STOX1 ST6GAL1 ARHGAP28 NOX4 RUBCNL ONECUT1 ST8SIA1 TRIB2 MARCHF4 SPRY1 ACVR1C PHLDA1 RSAD2 TKTL2 MAP7D2 GPAT2 DNAAF4 RIDA CHST13 SLC9B1 AXL UNC5D ADAMDEC1 EOGT SPAG4 FHIP1A DPYD LRATD1 ZCCHC12 PAK5 ITGA3 ELF4 BTNL9 TNFSF4 TBX3 CCDC63 FAT1 SLC6A15 STMN4 KCTD8 KCNK12 SOSTDC1 KIAA1210 GLB1 OC90 SLC9C2 VCAM1 ADGB PIK3CG TNC ADGRF1 IRAG2 RBM47 VSTM4 MFAP4 TULP1 RUNDC3A MYO7A HOXA2 SORBS2 PHF11 HSD11B2 PLB1 HPGD TST DCAF13 CCDC68 INSRR ASB18 COL22A1 ERC2 GRAMD1C UCP2 GRB14 DAB1 PRICKLE1 TTYH1 CCDC24 INA CALHM6 NIPAL1 HSP90AB1 ABCB9 FAAH NFE2L3 TTLL8 UGT8 NOTCH3 DNAH1 AK5 PRDM11 PERP AMPD3 ATP2B4 CRELD1 HDAC10 EPB41L2 CARD19 FAM240A PLAAT2 RMDN2 NOBOX CATIP ITLN2 PAMR1 KLHL30 AVPR1A SLC25A47 GALNT5 MMD2 LTB4R GLB1L3 LGI4 BMP2 LSMEM1 PNCK SLC6A17 ZPBP2 ADGRG1 GRIK2 GGT5 HTR3C KIAA1217 CACNA1D OPCML TCF21 ADPRHL1 RPE65 MAJIN COL9A2 TRIM6 IL27RA MTUS1 CCDC138 JCAD ATP4B TEX15 EFCC1 DNER CNKSR1 HS3ST1 C19orf38 LPAR3 TBX21 SOAT2 SLC25A31 FOLH1 ZNF575 COL16A1 LSAMP L3MBTL4 GCKR PROM1 TINAGL1 CEP70 CRB1 PTPRQ CARD11 GNAL CEL PGRMC1 SYCP1 ATP1B2 RET B3GALT2 DENND5B MAML2 TNIK RSPO1 GPR26 VSTM2B GREM2 CDHR3 PCDH10 GCNT1 RYR2 KIT LRIG1 FAM20A PRUNE2 FCAMR ASIC3 GABRG1 INMT CAMKK1 KCNIP2 ABCC8 GCA ATF3 TNFRSF12A LAMA2 SEL1L AMPH NOG FLT4 FSD1 GAD2 SLC35F1 LGALS2 RASL11A VWA5B2 STAT4 COL1A1 TENT5D C16orf78 DTNA CACNA2D1 ELAVL4 SMAD6 ABHD12 TCF7 VWF ALX3 SDC1 NEBL USP26 PXDN NUP37 PGCKA1 PKD2L2 SLC45A3 CCDC74B KCND3 LAMB1 SPTSSB CCDC136 OSBPL3 MYPN LHX8 SH2D4A TAOK3 BRDT SIAH3 ATOX1 XDH RIBC2 OPRK1 PLXNC1 FBXO32 SNX31 DYDC2 TRHDE TIMM9 AOX1 TCF15 TAT TREH LY6G5C CLDN11 MYOZ2 CCDC126 CDH19 HSF5 METTL24 CYP17A1 H2BC10 DHH DLEU7 IL1RAPL2 SLC34A2 UNC5C FILIP1L NMB TSPAN12 ADCY8 SDK2 TOX2 PGM5 SMOC1 PTMA QRICH2 POPDC3 CIITA KIAA1671 FKBP1B SLC18A1 RCOR2 ADCYAP1R1 ROBO2 MOGAT2 XIRP1 ASPN H1-3 BTG3 CBLN4 NTNG2 GLDC SLN SLC25A53 ADRA1B UPK3A SYK TRIM77 FMN2 P2RX7 PALLD HECTD4 ZNF385B MAMDC2 GABRA4 RNF17 FLVCR2 CASP4 ANKS1A CD3D HSD17B3 LAMC1 SOHLH2 HIP1R GRM3 BMERB1 SBSPON MAPK4 CACNA2D3 ZCRB1 CAPN3 ZNF470 ABCA1 NETO2 COBL IRAG1 CPEB1 SOS1 RASSF10 FAM78B EGR4 CRTAC1 SLC25A48 DPPA4 PXMP4 HSPB8 P2RX5 CD38 MYO3B TNNT2 PAK6 NKX3-1 REM2 DCLK1 LMO1 MAPK15 APOO PTGER3 ZNF385A NPY5R LRRC15 GALK2 CACFD1 ST18 INPP5J MEI4 SOX10 FZD8 NPTX2 SCN7A BTBD7 DHRS2 EFHD1 UBASH3B PROX1 PLAC1 SPRY3 CNNM1 BNIP5 IFIT2 PTCH2 OTX2 MINAR2 EVX1 COL1A2 CHRNA7 SEMA3D TACR1 SHOC1 ALPK3 ZYG11A CNTNAP5 NXNL2 ELL3 IHO1 SUSD5 TUBA4A GASK1B GRM7 CCL24 DDX60 GRIP2 DSE SERPINA9 NTN4 EDAR IQCM PLA2G2C IGDCC3 ZAN ABCA4 PYY ALAS1 CAV2 DNAI3 SCEL RNF43 POU2F3 NHS LHX2 CHRNA3 TJP2 VIPR1 LMO7 DCX CDX1 RSPO4 WNT6 MROH6 MRAP DAW1 TENM4 EZR PAX2 TESC FAM216B CHST3 MPZ KPNA2 ITGB1BP2 SPOCK1 SLC18A2 SLC28A3 MYH3 HMOX1 PRR35 RAG1 AHSG PARP8 EYA1 PTGFR LEF1 THRB PMAIP1 SH3GL3 GAD1 TAGAP TRPM6 HSPA2 EMX2 VWA2 FZD1 EIF1AY FAM167B TMEM171 PRDM7 OAF PHYHIP F3 VRTN HR HOXA11 CHMP4C ABCC4 IL7 SP6 MANSC1 C4A TRIM71 PDE3A HIPK3 ST3GAL5 ICAM1 RAP1GAP PIK3R5 CLEC1B OSR2 ART3 LRRN1 NPNT IQSEC3 PRLR SOX9 PRRT4 ZFP42 MFSD6L KLHDC8A NKD1 PDE11A LYPD1 MC2R ADAMTS3 ABHD12B IRF6 GPC5 RCSD1 KCNG3 NOMO1 NUTM1 DTX4 SEMA3B PLA2G4D BEST1 GPAM NID1 PRX KCNH2 PLXDC2 P2RY14 C10orf105 RIIAD1 MFAP5 PNLIPRP1 SLC5A10 CPNE4 RUFY4 CAMKV ARHGAP33 RPL36AL RUNX2 AGTR1 PGF CRHR1 NIPA1 COL6A6 PDE7B SCD5 WSCD1 SRPX2 CNTNAP4 TACC1 RBM46 NPC1 SPHK1 SVIP CASQ2 SLC7A7 DDC GFRA1 B3GALT5 LDLRAD4 SLC47A1 TRIM72 ZNF385D BPHL BEX5 ERBB4 CREB3L1 ADAMTS12 SRL CALHM5 ADGRD2 FRZB SUSD4 MTMR8 NGFR ARMH1 PGAM2 LRRC2 HTR1A SLC51B KCNA5 PRR15 MYOCOS THEM5 BID DOCK11 RASSF9 DUSP15 MAP6D1 SLMAP NTF4 DRD2 ZNF296 IGFBP4 RHBDL3 HTR2A NR0B2 ASH2L INHBB PLA2G1B NEU2 TDRD1 ITLN1 KRT23 CRYBG1 ATP2B2 CMBL SVEP1 CNTNAP3C PADI6 CYP2S1 COX6A2 RADX MAP3K5 DPEP1 LPCAT2 SALL1 LRRC75A AXDND1 KCNQ1 FREM3 EPO EYA2 SLC35F2 GBX2 NXT2 SCG3 COL8A1 KRT80 HCAR1 EMX1 SLIT3 PTHLH NDST3 SMIM32 PPP1R3A COL17A1 HSD17B11 SIAH2 PLPPR1 TSPAN11 BHMT ZEB2 ECRG4 TDRD5 CPED1 MBOAT1 SGIP1 LY86 GRHL1 CYRIA ASAH2B CORIN VWCE CGA CPA2 HTR1B SLFNL1 CNDP1 CCDC15 PRELP ME1 GDNF FDPS ONECUT2 SNCG STK10 CDH8 FGD4 TGFB3 MYH8 TMBIM1 SLC22A3 SLC35G1 ADAM33 RCAN2 P3H2 UNC5B PACRG SLC30A3 PRDM14 P4HA3 ANHX NWD2 COL4A2 CPA1 BCORL1 IRF1 NAV1 COL14A1 SLC17A2 LIPM FRMD5 CHADL CYFIP2 PELI3 AQP9 COL19A1 ACTC1 CLEC4E RNASEL DPF3 TMX4 CD274 HRH2 SCN9A ADAM12 USP51 GPRC5B HS3ST5 ALDH1L1 CD109 HS3ST3A1 PDZRN4 SLC24A4 ADAMTS9 HELZ MSMO1 NKAIN1 MYBPC3 RALYL SLC22A16 TSPAN15 STARD10 FRMD3 GTSF1 UCHL1 DEFB116 PRKCD MAN1C1 COLQ PPP1R3C CEACAM1 FLRT1 SERPINE3 MSX1 SEMA3A FABP5 CALB1 THSD7B NODAL VGLL1 ERH COL3A1 HTR1D BLACAT1 SCARA5 CD1E RNF32 PMFBP1 SERPINC1 CFAP92 STUM FRMPD2 MLPH FCRL2 ANKS1B CREB5 CASP1 TESPA1 SH3GL2 WNT10B ADRA2B GALNT2 SERPINE1 PRMT8 HDC ABTB3 GNAI1 NFATC2 IDH1 VAT1L DPPA5 TMEM200A FERMT1 C12orf56 PLA1A STRA8 MGAT5 EPHA6 PCDH11X PITPNC1 CCDC185 BMP6 ASPRV1 DEFB125 KLHL34 COL15A1 SPINK5 EPHA5 PIGR TANC2 SLC29A3 TSPYL4 ALS2CL PRKAR2B TMEM252 ADAMTS4 MAP3K21 PPM1J FIGN MYF6 PKDCC DUSP14 PCDH8 LZTS3 TRIM47 ARVCF FOXB2 CFAP210 DACH2 DEPP1 LRRIQ1 STK17B DSC3 UNC119 BTC ECHDC3 SYT12 EPB41L4B BOLL FNDC3B KLHL21 RTN4RL1 LRRC14B GATM DDX43 TMEM200B SFRP2 MYPOP C5orf58 CLSTN2 AFF3 OR4E1 RAB6B GALT CERS6 OIT3 PCDH19 TIPARP ARHGEF3 RNF152 NEXN PLP1 SERPINB6 LGR5 G3BP1 PLAAT5 USP43 COL21A1 HSPB7 LRRC4C PAQR5 PDE1A PPP2R3A SLC16A3 LIN28A TRPC7 ARSK MNX1 NPY1R CBLB GAB3 H1-6 FAS LPAR5 SOX3 NME5 APOA4 SUN3 TESMIN CNTN1 CIMIP2B ERICH2 DOC2A SLC32A1 AADAC SLC16A7 ZNF804B PLCD4 RNF212B ELF3 PRICKLE2 SVOP SYCP2 LCP1 FAM131C ABHD3 IFT57 HOXB1 NRIP2 NALF2 TRAIP TRIM60 CCDC159 CA3 CLPTM1 ASB9 MYF5 LTBP2 KCNC4 GJA9 ABTB2 LRRTM1 SYNDIG1 ADGRL3 PLA2G12B ROR1 SH3D19 NPR1 ESPNL PCSK6 MMP16 USP2 ADRA1A HEPHL1 GK5 MT1X GALNT15 ICA1 FEZ1 HPD JUN RGS14 SYTL1 SCAMP5 AMY2A ASXL2 DCP1A KCNA4 ARL4D BRINP1 CGREF1 ITIH4 IL3RA KCNAB1 PROK2 CSRP2 UNC5CL NOSTRIN DND1 PEAK1 ST8SIA6 CTNNA2 PODXL2 SYNE1 MAOB TM4SF19 GUCY1A2 CALCOCO2 NIBAN1 RRAD EDARADD ARL4A OTX1 GAREM2 CLSTN3 LSS SLC41A3 NOS2 BORCS7 SCN3A GPR37 MAP1A DACT1 LMO3 AMIGO2 CSRP3 GFRA2 PSMA8 CDSN OTUD7A TOX3 FHDC1 NEFM GRIN3A IP6K3 ASB2 TUFT1 DUSP26 ALOX12B DYNC2LI1 POU5F1 CCDC73 DAG1 NLGN3 LGALS3 SLC37A1 SLC38A5 ASTN2 PTPRU ISL2 ST6GALNAC5 TSKS NAA11 MAB21L1 PTGER4 COL5A2 PDK4 CDC42EP3 HMCN1 SH3PXD2A TMC1 CAV1 FHOD3 CTRC MMRN2 INSYN2A SNCB CPEB2 MFAP3L RRBP1 PEAR1 ZFAT CYP51A1 CPXM2 PTGES GRAMD2A ABHD1 LYZ SLC18B1 HPRT1 NSDHL CRISP3 KCNG4 LINGO2 STARD9 KCTD12 HIVEP3 VDR IRX1 KLRG1 HIPK1 PTCH1 ACSS2 SLC6A6 EVPL DMRTB1 GDPD5 DNAAF11 CBX7 PRCD GALNT6 ADAM11 ACSS3 ZNF215 CYP24A1 C11orf97 DRC10 ST3GAL1 SLC22A1 CPLX2 TBX18 ITPRID2 CILP NEURL1B CLIC6 PTGER2 COL5A3 SUGCT MMP2 POU2AF2 LRRC4B PRKG2 HSD17B1 ATXN1 KIRREL3 FBLN2 MAST4 LEPR HENMT1 ITPRID1 SPTBN5 COXFA4L2 HSPB6 TRIM63 TENT5B TMT1A AMH ADAMTS20 GLS2 STAR TFCP2L1 LRP2BP CMYA5 DEFB123 PLEKHO1 CAPN9 ADAMTS5 SGCD GBP1 ALKAL2 SALL4 POPDC2 BMP5 GNAO1 DRC1 KCNE5 FAIM PLPP6 CRYAB STRIP2 PTPN21 CPVL PDGFC SLC43A3 C5 SLC38A8 STAC3 ENPP6 EZHIP PRR5L INSC ZFAND4 CDH20 IL17RE LRAT SMPD1 PCSK5 CA8 SPTBN4 RAPGEF4 SLC35G6 CDH11 TMEM164 JAG1 QPRT SKAP1 EREG SLC16A10 TMEFF2 ADGRA2 KCNF1 AKR1B1 PIM2 RNASE4 PDE5A SOAT1 TOB1 ATRNL1 FABP7 FJX1 FN1 GOT1 KCNJ9 DPP10 ARNT2 RHCG ASB4 LRRC58 KATNAL2 RBFOX1 MTCL1 NALCN LGALS12 COL7A1 ACSM2B NEXMIF C4orf54 PASD1 NECTIN1 TACR3 CCND1 CIROP MGAM CDKL2 SYBU MYO3A POU3F3 SOWAHD ITPR3 SMIM10 TMEM47 B4GALNT3 METRNL CADPS TMCC3 KLF6 CYGB SLC22A24 ENDOU PLEKHD1 KLHDC8B GMPR STEAP4 ENPEP SHISA2 KHDRBS2 HLF SLC38A11 EFHC1 LGI3 ALK ACSS1 FAM241A RUNX1 FGF5 SPINK1 BEND6 CHRNA10 EN2 AQP2 ANGPTL3 LRRC9 KRT76 NPFF CSTF2T VSIG8 STXBP5L QRFPR CYP4X1 RAB27B GJB3 DEPTOR CFAP221 UGP2 MARCHF10 RPL10L KCNH1 NUP210 PAX8 SGCA NDST4 MGARP TMEM26 TLL2 FGF13 TTC39B PCDH17 RNF144A COL9A1 SMIM41 CIDEB PLTP PLCXD3 FAIM2 ARHGAP20 GDF10 ZFHX3 GADD45G TGFBR3 KDF1 SYT10 PKP1 CHST15

Column: elife-89284-supp1.xlsx-KO-XY_vs_KO-XX-Unnamed_1
Genes (40): PLA1A SDS CRB1 CIROZ ELF3 PASD1 NRXN3 HSP90AB1 SSTR1 PKHD1L1 IRF5 MPZ NUTM1 DPEP1 COL24A1 GNAT3 RAMACL SDSL FUT9 ALDH8A1 SERPIND1 LSM3 DPYSL4 OIT3 WDR72 BMP5 TM6SF1 PTMA SH3GL3 ITGAD GLI1 TRDN USH1C MOCOS SCN7A PNLIP GABRG1 TDRKH TMC3 SPO11

Column: elife-89284-supp1.xlsx-KO-XX_vs_Control-XX-Unnamed_1
Genes (113): APOA1 COL8A1 CCN1 SLC32A1 ST18 CALB1 AQP8 KCNK3 PTPRQ STK17B POPDC2 CRHR2 APOBR CYFIP2 TAP1 TEX101 SPTSSB CYP11A1 HLA-DMB PNLIPRP1 TRIM29 PLCD4 PLD1 KIRREL3 PCYT1B PXDNL CUZD1 DNAH12 HLA-E NUPR1 BPIFB1 BRINP1 OAS1 GNRH1 SCN3A RAB38 NECAB1 SOST NOS2 CHRDL2 SLC30A3 ENPP6 CSMD3 SCN1A SLC18A1 COL7A1 TTLL8 PKHD1L1 RNF2 DAPL1 ANGPTL4 UCHL1 ECM2 ISM1 ARHGAP5 ENTREP1 FAT3 ZP4 KIF19 ASIC1 PTPRZ1 GADD45A KLHL34 TENT5C RUFY4 DKK1 SHISA9 CSTF2T ARMC12 PLCXD3 LMO3 MYBPH RPSA RASSF9 NPFF TMEM170B CYTL1 VWF DDAH1 C9 HAS2 BPIFA1 HSPB8 ADRA1B RELN ONECUT1 PTGS1 DMRT3 NDST3 MLC1 ACOT12 PLXNC1 ASIC4 PIP5K1B SLC18A2 MYBPC3 PDGFD ABHD12B TMEM151B AQP2 CAPN12 FUT4 UNC5D PDLIM3 NDRG2 CA3 ETV3 DNAAF8 ARL5B PAK3 KCNA2 GRB14 COL11A2

Column: elife-89284-supp1.xlsx-Control-XY_vs_Control-XX-Unnamed_1
Genes (1957): COBL NDST3 SORBS2 SLC43A1 MYPN KCNK12 KCNJ9 AADAT SCG3 VRTN NSG2 TMEM200B COL27A1 EGR4 FAT2 HAS2 HENMT1 ABCC4 AOC1 GPR37 ADAMTS2 SLC35F1 GDF6 TMT1A CATSPERB ABCA1 KLHDC8A PLA2G4A SYNGR2 CLSTN3 LRRC4C SCN5A EFCC1 TTYH1 OLFM3 HEXB POPDC1 MEOX2 LYPD1 FGL2 PLPPR4 TMBIM1 MEST KRT2 FZD1 KCNQ4 CACNA1E SOST DRC1 FUT9 EMILIN2 PPP2R3A SVOP TGFB3 AXIN2 TNFRSF19 NEB FAM219A B4GALNT2 NRP2 CMTM5 PPARG MCF2L2 IRF6 ASIC2 KCNJ14 ABTB3 SCD RET ACTL7B EFNB2 PAK5 LCP1 NDST4 ADAM12 MYH3 HIPK1 ONECUT1 INSRR CSDC2 TRIM63 BOLL PLA2G2C KCNH3 PRDX3 NCAN KCNC2 GADD45G BIRC7 TERB1 RNF17 PLEKHG4B CCR9 MYBPH CTRC RGS14 RERG CALB1 PLK2 PROKR1 STAT4 NOTCH3 TIPARP TENT5C UNC80 RNASE11 GDF10 MAPRE3 ABCA4 NLGN3 USP26 ITPR3 B4GALT6 LRFN5 RARRES1 GLYAT CDH23 COLQ KCNA10 CLXN ELL2 KLF6 MTMR8 SNAI1 TMTC1 SMIM5 CYBB ACSBG1 VWCE SOHLH2 FAS IGSF3 ADGB TSHZ2 BID FZD8 SLC6A6 NSDHL ST6GAL1 RPS6KL1 ATP8A2 DNAI3 CBS HIPK3 MANSC1 LPCAT2 PGC ENTREP2 GREM2 EPAS1 SFTPC PNPLA1 FDPS EFNB3 SLC7A7 CYP11A1 CASP1 LAMA2 QRFPR SAMD4A VSTM2A H1-3 CDKN1A HSD17B3 PDLIM3 HDAC9 ACE COL5A1 IGFBP5 WSCD1 MYO15B GUCY1A1 ADAD1 SERPINE1 SV2B PIWIL1 GRIP2 NYAP1 NECTIN1 AKR7A3 FBLN2 TTC9 ADRA2B CCDC136 TRIM47 CCNB3 CHRDL2 SH3D19 KCNT2 SLC24A4 MORN2 FBXO27 SDR16C5 RAP1GAP PRDM11 MST1R CUZD1 C19orf84 PCSK5 EPHA5 CXADR ADRA2A ATP1B2 PRR5L LIX1 PACRG FGD2 TAOK3 KLK9 PLA2G4D ARL4A EPHA6 CRHR1 OTOA NTF4 RPE65 ADCY8 UNC5B PLA2G3 NUDT11 SOX3 IHO1 SKAP1 PDK4 ISX LGALS3 LHFPL4 TMEM52 BLNK PASD1 BRINP1 GJA9 PRCD ADGRG3 MAP7D2 NLGN1 FREM3 ZDHHC2 SPHK1 GPR85 ISLR ITGA6 PGRMC1 SLIT3 ACSS2 ELAVL4 TSPAN11 ROBO2 TIMP3 AKR1B1 KIAA1210 TTLL7 PIGR GLDN DPEP1 SYNE1 TSPAN15 RNF32 EZR IRX2 PAQR7 CCNB1IP1 UPP1 EN2 PCSK6 SPEF2 GPAT2 OR6Y1 SLC41A2 TACC1 MAST4 GAREM2 PDE7B NTN4 ARMH1 FHOD3 IGSF11 TRAIP RUNDC3A FAM161B FAM135B CCL25 CSRP3 DHRS2 CD9 VAMP2 RHBDL2 NMUR2 ADAMTS8 INAVA C7orf57 CCDC15 XKR4 FBXO32 PLAC8 ADAMTS12 ACKR4 HPRT1 CATIP MYO1E COL12A1 ENTPD3 FAT3 TTC39C POU2AF3 SOBP RYR2 A1BG ACTC1 TMEM26 LMO1 IRX5 PTCH1 TMEM47 ZAN SYT1 GTSF1 CLCNKA CYP24A1 HORMAD1 SNX31 LRP8 PRKACB LGR5 ATP6V1B1 CRYAB ADGRD2 IBSP GRIN2B PTGS1 TAGAP VWA2 KLKB1 RAB30 MYO3A SLC41A3 CER1 ACVRL1 RASL12 DIRAS2 MYO7A CPA1 ACSL6 C5orf58 DKK2 RAD51B GLDC TUFT1 IGLON5 LTBP2 RAI2 MFSD6 IL1B SMPD1 CD6 ENTPD8 FMO5 SUSD5 PTGER3 CCN4 FMOD RGS8 MICAL2 THSD7B ACSL4 TNXB PRSS35 ART3 ARHGAP36 CEP70 ANHX CHADL TFAP2C AMER2 NME5 TRIM9 NAA11 OPRK1 GLB1 SDC1 C19orf38 DNAJC5G SPOCK1 SLC17A2 ADPRHL1 SLC25A31 WT1 ARL6IP1 ACE2 NDP GHR TNFRSF25 NKD1 SLC38A8 GFRA1 CCDC63 AQP8 TMEM229B MINAR2 PON3 CD82 CASQ2 MGARP TMEM132E CRYL1 MAPK4 RNF144A SEMA6D KCNA1 ADAMTS20 HYDIN PSD3 NPFFR1 CDH1 CCKBR MORC1 RLN3 PAQR5 TNN XIRP1 FEZ1 NEK5 ASB12 SEMA3B SNCG ATOX1 EHF TMCC3 TBX21 FRK COL25A1 SLC35C1 SRGAP1 FAM131C PTH1R WIPF3 FILIP1L TMEM245 CHDH SLC6A11 SLC7A9 PPP1R1A EPO NHSL1 ME3 APOA1 GDA GCA WFIKKN2 CBLB RFX4 PAG1 PCP4 IL15RA MFAP3L DAPP1 DCLK1 SLC18A1 PKD2L2 KHDRBS2 MFAP5 RIMS3 STMN4 MTSS1 AMIGO2 FHDC1 VCL KIF5A BMP2 OAS1 PCDH10 CATSPERE RSAD2 IL26 CYP7A1 NIBAN1 LHCGR ALOX12B CTTNBP2 ZFAND6 FAR2 RCSD1 CACNA1C ZYG11A ARSA CSMD2 PLEKHO1 TDRD6 PDE11A MAFB ABHD6 SVEP1 SBSN STIM1 DENND11 FAXDC2 HS3ST1 PKDCC EDAR GPR50 MYZAP ITGA1 PNCK LDLRAD4 LPAR3 NFASC WNT4 PTPRC RHOBTB1 DAW1 FHL2 ADAM11 TRIB2 CRACR2A ASGR2 SHC4 COL6A6 ABHD3 VGLL1 ASH2L HTR1A ENTPD1 SMAD7 TRPC5 GBX2 CDH11 CATSPER4 COL4A1 ADGRV1 C1QTNF5 IL7R CIMIP7 DEFB125 TMEM204 STOX2 TOX CPEB2 TMEM35B SYTL3 CAMKK1 TRDN L3MBTL4 IRX6 CALR CCL24 CAPS2 CYP51A1 CDH19 TAC1 KCNK2 LRRTM1 GPX6 RSPO4 PLXNB3 SLC30A2 ABAT KLHDC8B IL1RAP CLPTM1 APELA ASTN1 RFTN1 SLC51B CGA NXNL2 OPCML LY75 CMBL ENPP6 PRICKLE1 AEBP1 ROBO1 BEND6 CALN1 TIMP4 GABRG1 ADAM23 XPR1 BARX2 CDS1 NTRK1 BMP4 OAF PPM1J GAS7 CDK8 ADGRG7 MPZ STK26 AARD HSD17B13 ZBED2 HVCN1 DUSP4 RAB27B KRT80 HS3ST5 DYNC2LI1 ST8SIA1 SLC22A1 GCKR NUP210 SGCD STOX1 ADGRG1 NAGA SH3GL2 PRICKLE2 NCF2 TBC1D1 ASIC3 PHYHIPL PNLIPRP2 FRZB MROH2B GXYLT2 SMOC1 P2RX7 CFAP54 MAPK10 MYT1L CAMKV LAX1 MAB21L1 AHCYL2 STARD10 RGS17 ARID5B DTNA BPIFA1 UGP2 SCUBE3 KIF21A HAPLN1 CITED4 HEPHL1 ICA1 HTR7 PTPRQ PPM1E TDRD1 CATSPER1 MSMO1 FGF18 SNX33 PPY KCNIP2 GK5 EXOC6 CLRN3 ALK OTX1 DLGAP3 SLC6A15 RSPO1 SHANK2 SOD3 DPYD PCSK1N PTPRZ1 GRIN2A CTSD COL14A1 SLC17A8 PRKG2 DPF3 MATN1 GABRA4 TNFAIP6 GRIP1 KCP PLA2G1B FYB2 PCED1B GRM4 GRM3 MYO3B SYT10 ACOT12 SLC17A6 TLR2 SLC22A16 CACNA2D1 CRACD PRRX1 DRD2 MYO7B SLC6A8 CD109 PCSK2 PRKCD DNAAF4 ITGA9 PAMR1 PCGF5 THRB IL3RA VEGFC SLITRK2 NPPA CDC42EP1 ASB18 FOLH1 AQP2 PIR OGN MAGI3 C1QTNF3 STK17B FER1L5 ADCY9 KLRG1 RRAD NEDD9 RBP5 GRAMD1C OMD CELF3 ADAMTSL4 SYNPO2 BACH2 PROX1 S100B SC5D PRELP NOL4 NOS2 CFAP210 CPEB4 FAM107A PITPNM3 SPINK1 TRIM72 MYH7 MC2R SPTBN5 FAM227A DERL3 ESRP1 CIROZ COL23A1 PLA2R1 EPHA3 TMEM225 L1CAM COL5A2 B3GALT2 CIMAP3 CCDC73 BTK UCHL1 CFAP263 SPARC TJP2 HSBP1L1 SCN3A PPARGC1A TMC3 SLC38A11 NTN1 PEG10 GDNF LSMEM1 GCNT3 SIAH3 VGLL3 NUPR1 SYNPO2L LEF1 SOSTDC1 KCNJ6 CLCN3 PLCXD3 IGDCC3 PEG3 ABCB9 IRAG1 IL31RA SGMS2 BEST1 EPHA4 THBS2 HAND2 PXDN COL19A1 MFRP TNFRSF13C NECAB1 STUM RTN4RL1 WNT6 BIRC3 COL6A2 BPIFB1 OC90 HRH2 MLPH GCNT4 SLAIN1 SHCBP1 ASL EPB41L2 RNF43 MYF5 MYOCOS MARCHF4 ST6GALNAC5 EOGT LARGE1 RAB6B FHIP1A LRRC9 ENC1 ENDOU KCNJ3 MICAL1 ZNF575 SLC2A10 CKMT2 SYNPO MEI4 COL16A1 ADAMTS4 WDR72 ADSS1 FCGRT IL27RA GUCY1B1 MNX1 STXBP5L ADRA1A LRP1B TC2N EXPH5 PTGES ESR1 CYP19A1 CCDC110 CREB3L1 DENND2D NTNG2 KCNC4 CLDN6 CNTN1 SLC22A24 P2RX5 SEMA3D COL9A2 TMEM92 SLC9B1 PLB1 DAPL1 SCEL IL36RN GRIA2 HCAR1 LRIG1 GPX5 KCNIP3 COX6A2 RMDN2 INMT GLI1 RNF212B TAGLN3 RASGRP2 CHRNA4 GALNT5 SLC30A8 GADL1 ATP6V1C2 GEM B3GNT5 ASPG TRIM50 HSD11B2 CCDC3 LIPM HOXB1 KIAA1217 PTPRT TDRD15 ANO3 TNNT2 COL24A1 MST1 LPAR5 PTPRU CDH13 TMEM163 PSMA8 AQP9 RHBDF2 NIN MGAT4C IL12A CYP4F2 CCDC24 PCDH19 BLACAT1 ALPK3 ABHD12 LUZP2 CLEC1B SKAP2 GPR156 SYTL1 GABRG3 SLITRK4 SCHIP1 RUFY4 LOXL2 HEYL LGI3 NGFR WHRN SPATS1 PRLR MAP2 BMERB1 HSD17B10 VAT1L CCN3 FDX1 LRRN1 FCRL2 CRY2 BPHL RNF24 HIP1R TMEM102 EDNRA CYP21A2 UNC5CL LRRC58 CHRNE CAPG NPC1 ADORA1 NOBOX FREM1 PCDH8 MMD2 ID3 ENPP3 SLC46A2 TBX2 BRINP3 CD44 RAG1 KLK7 SH2D4A CFAP251 WDR64 SALL3 CDX1 SRSF1 MYH8 CDH7 CYP2S1 NDUFAF2 ERMN MOCOS PERP PLA2G12B BOD1L1 FBN1 GPR183 GABRQ HHIP TMEM132D TAF7L SEMA4B LRRC75A POPDC2 HIVEP3 TNFSF4 CDKL2 CALY ZNF804A ZNF385B ENPP2 FOXR1 MKX SPINK5 CLU GALNT3 SOX10 FSHR TSPYL4 DLG2 UNC5C SEMA5B DRD1 ATOH8 SLC23A2 INSIG1 SLC2A13 PRR15 CRISP3 MB21D2 STMN2 CHRM2 SLC25A47 NKAIN1 CCRL2 DND1 CLDN11 TOB1 SMIM41 NEURL1 MCUB EBF1 SORCS1 SOAT1 BSND APCDD1 NIPA1 SLC30A3 OLFML2B CSF1 TRHDE FABP7 VSTM4 LEPR DPP10 SFXN3 ELF3 ATP2B3 AK8 CRTAC1 FLVCR2 EMX2 GALNT6 SLC5A1 CNTNAP3C NEFM TOX3 KCNV1 CIB3 DEFB119 GALNT2 MAFF SUN3 RUBCNL PARM1 LSS HSPB8 LYVE1 ERC2 KCNAB1 LRRC39 STRIP2 TRIM62 C1orf146 MAP3K1 CXXC4 BHLHE22 LDB2 TRPM6 BGN EYA2 UNC13B DYDC2 MYBPC3 P3H2 WDR49 OR4E1 RAG2 ERP27 AMPH ASB2 STEAP4 S1PR3 PTCH2 LGALS12 KIAA1755 TUBA4A PAPSS1 TENT5B CACNA2D3 WNT10A OTC SYT9 MYOF MBNL3 SOAT2 FRMPD2 TMEM119 AHSG LGALS3BP QRICH2 SOX9 NCOA2 SLC68A1 CDH20 ITIH4 SLC45A3 GPRASP3 GRB14 SHISA9 RNASEL CCKAR SLC25A53 DNAH12 EVX1 CDHR1 EPN3 IL1RAPL1 IDH1 EDARADD KCTD12 TMEM200C PGCKA1 HELZ ACSM2B CYTIP ACBD7 OSBPL3 DUSP14 ATP2B4 MYCBPAP TMX4 ARHGEF37 COBLL1 SALL1 RAPGEF5 FLRT1 PHACTR1 DDX25 KCNK3 CYP17A1 NTRK2 ABTB2 ASZ1 RPL10L FAM124A PLAT JUN SLCO5A1 SIGLEC1 VXN NMB LIPH THSD7A STEAP2 ELOVL2 MGAM TPST1 FOSL1 IFIT2 CCDC185 AVPR1A TM7SF2 ADM KCNK1 MYBPHL HDAC11 PGBD5 PLAAT2 ROR1 PDE1A NALCN PDPN COX4I2 GABBR2 ANXA11 ACSS3 SNCB BNC1 LOXL4 CLPS DDIT4L RIMKLA MAP3K21 EDA2R PTHLH SERTM1 CFAP44 SLC43A3 KIF26B CGN RASD1 PSMB9 GPR55 RBM47 ESYT3 CCDC74B CCDC159 NEURL1B VIPR1 ART1 CPA2 ADAMTS9 TNFAIP3 DNAAF11 GASK1B GAP43 SERPINA9 PLPPR5 SYN1 CKMT1B ABHD1 IL10RB TMPRSS4 NRG1 TMEM266 DEFB124 GGT5 PLAAT5 PIM2 FAM78B MCOLN3 IFT57 SOWAHD TBXT ST3GAL1 DPP6 ICAM1 TMEFF2 PRDM7 MINDY1 CGREF1 RPE TACR3 RHBDL3 INSYN2B MAOB TRERF1 WNT3 KATNAL2 SAPCD1 ADAM19 DEPTOR C4orf54 HR IL33 MALL CERS6 CNTNAP5 ARAP2 LDHD ITGA11 EPB41L4A NAP1L5 ATP2A3 RPP25 SLC1A6 PHF11 ZSWIM5 ABI3BP JCAD DCN FGD4 NAALADL2 STAT6 ADAM33 AGAP2 AGFG2 TCF15 COL9A1 CHMP4C DENND5B B4GALNT1 AMH CASR SSC4D SYNE3 UBASH3B PLXNC1 NR0B2 PLTP MAP3K5 ARHGAP20 RXRG COL5A3 FAXC CCDC68 CHST11 FAT1 CAV2 LRRC73 PGLYRP2 STARD9 SPTSSB DDX4 PXYLP1 DHH MRO NPY1R IGFBP4 DNAH8 MFSD2A SLC26A7 NRIP2 MMP9 CHI3L1 RAB26 PROM1 LNP1 OASL NR6A1 NKX3-1 GMPR CLIC6 GUCY1A2 APOA2 TGFBR3 SATB2 PACSIN1 ATP6V0A4 CFAP92 SLC6A2 SHISA2 EPHA8 CIROP ERBB4 DCX FNIP2 GRIK2 CHRNA10 C1R LZTS3 SLC22A7 BMP6 STRA8 ADGRA2 ST8SIA6 DNER PTPN21 SLITRK6 DGKI TFPI G6PD PRKCA ITIH5 CMYA5 TMC1 AK4 LTB4R TMEM100 DPYSL4 SPAG4 IFNAR1 EFNA4 FAM163B SPO11 CNIH3 FAIM2 P2RX1 FFAR4 CIB4 MGAT5 KLF7 PARP8 MLLT3 MFAP4 OLR1 PFKFB3 PAX8 MYOZ3 KCNE5 EHD3 CNDP1 DLEU7 DMRT1 RBKS ST3GAL5 ALPK2 ATP10A DCLK3 CAV1 NPPC CEL MTM1 S100A4 KRT17 FABP5 DSE DOCK3 ALDH2 RMC1 SLITRK5 SORT1 NEU2 ADAMTS5 REEP1 TLL2 C12orf56 TNFRSF12A BMF IRF1 KIF19 NYAP2 GALNT10 ZIC3 RADX GADD45A CFAP57 FRAS1 CRELD1 ADCYAP1R1 ADAMDEC1 FNDC3B GAB3 MSN C14orf39 HTR2A MVK ITLN1 EDN3 CFAP300 HNF4G LAMB2 URGCP-MRPS24 ENKUR MACROH2A2 NEXMIF FIGN TNMD CHST4 TBX3 TPK1 SCN9A SEMA3C AHNAK SYCP2 CAT VEGFD LRRC2 WNK4 ADAMTS3 RBP4 CA10 IL1RAPL2 LGALS2 TCEAL7 COL4A2 CCDC92 KCNH6 KLHL21 KDF1 ARHGEF3 OVGP1 TPBGL ZCCHC12 INPP5J LDB3 TCF7 XDH STMN1 KRABD1 PLP1 TRIM6 MMRN2 TRIM60 SLC35F2 LRRC15 PCP2 MAPK15 DGKH CST3 INHA INSYN2A CP OSR2 P2RY14 GNRH1 CBLN4 HCRTR1 INHBB PPEF2 PHETA2 TLE3 CDSN SSBP2 GABRA5 LANCL3 CYGB CCDC170 NTS PRMT2IP CD80 SGIP1 ASIC4 TESMIN KCNA4 FAIM CLTB PXMP4 COL13A1 GRIK1 FAM222A SLC41A1 GAD1 HS3ST3B1 PMAIP1 CSRP2 ST18 TRIM16 WNT2B HSPB7 GNAL SLC38A4 DNAAF8 ELF4 LEFTY1 RBP2 KCNN2 SLC13A5 PIP5K1B B3GNT6 DEFB116 PCDH15 DEFB123 ANXA13 SOX6 CHRNA7 XAF1 RNF152 RGS7 PGR HSD17B11 POU2AF2 KLHL34 LRRC8C FERMT1 COL2A1 ZFAND4 THEM5 CCR2 SFRP2 NCAM1 CRISPLD1 CDH17 KCNS3 HLA-DMA CNTN5 ISM1 ADAMTS10 NFATC2 IL1R1 NEBL RAPGEF4 PGF ITLN2 SLC35G1 NIPAL1 SLC16A7 RCAN2 MGST1 ALKAL2 ZBTB16 PHLDA1 RASL11A KCTD8 MOXD1 ADHFE1 CHRM3 FAM81A SLC31A2 LRRC55 ZNF804B SLC22A3 PTGER2 FITM2 DNAH1 KCNQ1 CPED1 ENHO DLX4 RALGPS1 PGAM2 COL28A1 NEFL RGS5 EFNA5 CSMD1 BCAT1 MBOAT1 USP18 PINLYP MROH6 PLEKHA7 FAM241A CYFIP2 NXT2 KCNE2 DRC11L SMAD9 MAEL CIITA CARMIL3 ARHGAP26 FGF13 DHCR24 DSC3 TINAGL1 RHCG COL17A1 SPOCK3 GALNT15 PEAR1 SDK2 ERBB3 PLXNA1 PEAK1 STARD13 TOX2 ARHGEF6 DMRTA1 IRAG2 GPC6 TESC PHYHIP MYH4 CYP26B1 SCAMP5 TSKS FOXB2 ASB4 MDFIC B3GALT5 GABBR1 BCHE CFAP221 MAGI2 ACSM5 FCGBP SPRY1 SRPX2 PDE8A CLSTN2 ASPN AXDND1 CHST15 OLFML2A CORIN ZNF641 SMIM32 ECHDC3 F12 POPDC3 ELMOD1 AQP3 GRAMD2A GLP2R ZPBP2 ATF7IP2 C16orf78 ADH4 SQLE NRP1 CFAP161 RASSF10 ACVR1C KCNA5 LDHA BEX5 FAM20A DNAH2 PIWIL2 SELENBP1 MFSD6L KLHL40 SPMIP5 CLEC12B DRC10 AVIL ZNF385D FOXS1 RSPH14 AMY2A DPPA5 SMAD6 OTUD7A CALHM5 ADGRF1 CELA3A ATP4B LINGO2 PLPPR1 CPE CYTL1 TFCP2L1 FADS6 ELL3 ABCA3 HSD17B1 TRIM29 ZFHX3 ZFHX2 RPL35A LRRC14B SYTL2 SPRY3 ARHGEF28 EMB PLEKHD1 PGM5 NEXN SERPINB6 SDSL RASGEF1B CDHR3 DES MTCL1 APOO ACTN2 CPXM2 MAJIN KY GRK3 PPAT LMOD1 GPRC5B HORMAD2 CD1A CASP10 DGKK MINAR1 ARHGEF10L GPR75 PDGFRB EFHC2 LGI4 DGKB ABCC8 MAMDC2 GDF7 DTHD1 FOXL2 SLC11A1 ACTA2 TNIK WNT5B TCF21 STAB2 ZEB2 PKIB SLC38A5 DKK1 EDNRB SLC7A8 NR1H4 KCNG3 ADAMTS6 VDR GAD2 CFAP91 PTK2B GNA14 CYP4X1 CCN1 CDC42EP3 PROK2 HPD LHX2 CCDC166 MRC1 RELN FSD1 ETFBKMT CALHM6 PLAUR GASK1A AGTR1 SLC25A29 CSMD3 CNTNAP4 CARD19 RUNX1 XKRX TEX36 PRSS33 FAM131B EPHA7 GRXCR1 UBAP1L PHEX GLB1L3 WNT2 VCAN CAPN3 GNAO1 HS6ST2 KCNJ5 TMC7 UNC119 NPY5R IQSEC3 F3 SPX TMEM275 RUNX2 TNFSF11 CDH9 INSC SPTBN4 SHISAL2B CPVL MYOZ2 IRX1 PNLIP ATP12A ANPEP ARMH4 CRHR2 SGK1 VCAM1 GRM1 DCAF13 GPR26 MAML2 ASPHD2 CRABP1 KRT23 ITPRID2 GATM PLXDC2 CA4 RCOR2 ID1 EPB41L4B LRRC4B SLC7A3 ADD2 AKAP6 FJX1 TAFA3 UGT8 SPMIP7 EVPL CD3D MCOLN2 AMPD3 LEMD1 GCNT1 CPA4 NWD2 SLITRK3 KIRREL2 SULT1C2 TBX18 TTC38 HCN1 USP51 XKR7 ACSS1 CD68 SUSD1 TRIM77 ZDHHC14 OPTC ZDHHC23 TMEM108 PDE6C SVIL DACH2 STAR POU3F3 BTC ATP1A2 RTL9 COPZ2 MMP11 C11orf52 WNT16 TAFA1 SNAP25 SLC1A2 CCDC181 PDCD4 THBS4 PRDM6 HSPB6 ZNF385A SNTB1 MTUS1 PLPP3 TMEM151B MAGEB3 SHBG MYF6 PRKAR2B HLA-DMB PLCE1 TSPEAR CARD11 SPHKAP BRDT IL7 COL1A1 CYTH4 UPK3A NRCAM TMEM164 FKBP5 CDH8 ATP2B2 BMPER FKBP1B GALK2 PDGFA P4HA3 SYT16 CPN2 SLC45A4 MMP16 TCIM SCD5 VSIG8 TRIM55 CYRIA MOGAT2 NPTX2 TANC2 RBFOX1 PKHD1L1 DMRTB1 TMEM132B CHST13 PCK1 SLC18A2 DUSP15 ENDOD1 LGI2 CNPY1 CILP PNLIPRP1 FAM187B RAB3B HS3ST3A1 GLS2 HMGCS1 CLIP4 LDLR DLX3 PRSS12 SCN7A ERICH2 ESPNL SH3PXD2A ALS2CL SCRG1 CRYBG1 ACKR5 GRHL2 HCN4 HDC KLHL30 ALOX15B LCP2 ALDH1L1 LMO3 CACFD1 CLGN
